Paper: PMC11666180
Gene lists read by software from the paper's tables and supplementary files (Rummagene). Names were converted to human gene symbols, whatever the organism studied; row order is not kept.

Column: medi-103-e40770.nxml-Table_1-Primary_lipid_modulation
Genes (6): APOB, ANGPTL3, PCSK9, NPC1L1, LPL, APOC3

Column: medi-103-e40770-s001.xlsx-S4-Table_S4_Association_of_genetically_proxied_lipid-lowering_drug_targets_with_risk_of_VTE_using_primary_lipid_modifying_effect; medi-103-e40770-s001.xlsx-S5-Table_S5_Association_of_genetically_proxied_lipid-lowering_drug_targets_with_risk_of_LEDVT_using_primary_lipid_modifying_effect; medi-103-e40770-s001.xlsx-S6-Table_S6_Association_of_genetically_proxied_lipid-lowering_drug_targets_with_risk_of_PE_using_primary_lipid_modifying_effect; medi-103-e40770-s001.xlsx-S7-Table_S7_Association_of_genetically_proxied_lipid-lowering_drug_targets_with_risk_of_VTE_using_alternative_lipid_modifying_effect; medi-103-e40770-s001.xlsx-S8-Table_S8_Association_of_genetically_proxied_lipid-lowering_drug_targets_with_risk_of_LEDVT_using_alternative_lipid_modifying_effect; and 4 more
Genes (7): HMGCR, ANGPTL3, PCSK9, APOB, NPC1L1, LPL, APOC3
